Paper: PMC13700093
Gene lists read by software from the paper's tables and supplementary files (Rummagene). Names were converted to human gene symbols, whatever the organism studied; row order is not kept.

Column: jp6c04525_si_001.pdf-3-Unnamed_0
Genes (13): RPS13, RPS15, RPS16, RPS17, RPS18, RPS19, RPS20, RPS21, RPS23, RPS24, RPS25, RPS26, RPS5
